Gene lists read by software from the paper's tables and supplementary files (Rummagene). Names were converted to human gene symbols, whatever the organism studied; row order is not kept.

Genes (28): MAFB TFAP2C SNAI2 DMBX1 ZFHX4 ZBTB16 DLX2 NR6A1 EPHA2 SOX10 ALX1 ZIC3 VIM TFEC MYCN ZIC1 TFAP2E PAX3 ZIC2 HOXB3 RPE65 EEF1D TFAP2B HOXD3 E2F3 EGR2 SOX9 SOX8
Column: pnas.2311685121.sapp.pdf-9-Unnamed_0

Genes (11): PAX3 TFAP2A MYC PITX1 SOX8 SOX9 TFAP2C C3 ZIC1 SNAI2 HES1
Column: pnas.2311685121.sapp.pdf-10-Unnamed_0

Genes (26): TBX3 HPCA HDAC9 EFNA3 S1PR2 ATP6V0A1 PSMD4 ATF3 USP36 CHMP4C FGFR3 PRCP LYRM4 ASS1 VPS13D FLAD1 FUBP3 EVX1 PSEN2 ZFAND1 NRL SLC25A12 NAE1 CDH20 ATXN7 HES3
Column: pnas.2311685121.sapp.pdf-11-gene

Genes (30): PIM1 JMJD1C ANKRD11 PTPN14 ARL5B ARPC1A BOC TUBA4A PPP1R14B PLXDC1 ARK2C SMARCD2 NOTCH1 RBMS2 PRKAR1A ARHGAP23 LIMA1 DCTN1 RBM20 PDK3 ADAM33 TNS1 CCT3 RARB DHX30 BCAR1 GLMP KCTD15 SPRY1 TFAP2A
Column: pnas.2311685121.sapp.pdf-12-gene

Paper: PMC11087755
